Paper: PMC7225316
Gene lists read by software from the paper's tables and supplementary files (Rummagene). Names were converted to human gene symbols, whatever the organism studied; row order is not kept.

Column: fimmu-11-00808.nxml--Gene
Caption: affecting perforin or proteins involved in the exocytosis of perforin-containing lytic granules (degranulation deficiencies) (**Table 1**)  Genetically determined forms of hemophagocytotic lymphohistiocytosis (HLH)UnknownPFR1UNC13DSTX11STXBP2RAB27ALYSTGeneSH2D1ABIRC4HAVCR2CYBB, CYBA, NCF1, NCF2, NCF4>50 genesWASCD27ITKIFNGR1 IFNGR2FAS (het)FASLGNLRC4 (het)CDC42 (het)
Genes (11): STX11, XIAP, RAB27A, WAS, UNC13D, LYST, SH2D1A, HAVCR2, ITK, CD27, STXBP2
